Paper: PMC4455107
Source: Rummagene, which extracts columns of genes from supplementary tables. Genes are given as human symbols even where the study used another organism, and not in the table's order.

Column: ncomms8250-s1.pdf-7-Unnamed_0
Caption: Supplementary InformationSupplementary Figures 1-11, Supplementary Tables 1-2
Genes (15): SLC7A5 SLC25A2 HSD17B12 SCCPDH ACSL3 TFRC SLC25A3 REEP5 TECR SLC3A2 LRRC59 AUP1 LAPTM4B TMEM33 STOM
